Gene lists read by software from the paper's tables and supplementary files (Rummagene). Names were converted to human gene symbols, whatever the organism studied; row order is not kept.

Genes (1277): SCARF2, SDC4, CNKSR1, CKMT1B, MYO1A, STAT6, LSR, ZNF683, CMTM3, PIDD1, ATP2A2, MRPL20, SPESP1, GPCPD1, TASOR, POLR1B, SMIM10L2B, NUP205, COCH, STK16, KIAA1958, ANKS1B, WARS1, NDUFAF5, SCYL1, ATP5ME, GDF6, LAMTOR3, CPLX1, MAP1A, CAPN8, AKAP8L, YY1, NF1, NPHP3, GUCY1B1, BTBD9, NR2F1, GARIN5A, CLDN23, PIK3CB, MLYCD, SLC25A22, LRRC10, MRPL39, WDR74, ALDH3A2, FIZ1, AGPAT3, KIDINS220, RBM20, PSEN2, GON4L, CSRNP3, ASCL2, RPL13, H1-3, HNRNPL, TTC13, FANCD2OS, HAPLN4, ZNF674, PTK2, ESYT1, RASGEF1C, TMEM129, POLR3G, CHRAC1, DNAH6, B3GAT3, ASPNAT, POLD1, SNAPC5, CATSPER4, ADAM33, PLEKHB2, CMC2, DAP3, GPC1, NUTM1, CLCN3, MAP2, ARG2, ALOX12, SAMM50, CASC3, SH3BGRL3, ZNF283, TIPIN, TDO2, BARHL1, GGA2, DDO, VWA1, GLUD1, CDK14, AP5S1, MYT1, ANKRD27, MGAT3, MINDY2, TMEM190, NR2C2AP, BEST3, CACNA1I, PITPNM1, SLC39A9, GPATCH11, SULT6B1, ZNF829, IVD, CHURC1, MAGEL2, DGCR2, CACNA1A, TRAPPC9, GMFB, SYT11, SEC23B, POLE2, FKBP9, ASB4, MYL6B, CDC25B, NEK1, NT5C2, ACAD11, KLF8, MAP2K6, UBXN8, ATOH8, ORC4, INTS14, RPE, NAB2, ARHGEF17, INPP4A, ITGA3, ZNF165, CETN3, ZNF593, IGDCC3, PRKAG1, FAM168B, FAM3C, DOCK9, LIN37, TNRC6B, LETMD1, KBTBD2, CYP20A1, APMAP, DDX31, SEPTIN11, RNF225, EIF5B, N4BP2L2, WAC, BAG4, FCGR1A, AGK, PPP2R2C, LCTL, MDH2, RASAL3, S100A4, C9orf78, AQP12B, PLPP5, SPEG, DPP4, FIBP, MIB2, FSCN1, RBM17, ICAM5, MMD2, ATRIP, H2AZ1, MYL5, PRELID3B, FFAR1, PCLO, C12orf56, CARNS1, TMEM240, UBA7, RPL37, GALNT16, PUM2, ZBTB3, KMT2B, PI3, EIF2AK2, ST3GAL5, MOCS2, GTF3C6, CDX4, CRACR2B, STMP1, GAK, NADK, SMIM7, DCPH1, VIPR2, ASCC2, CD59, L1TD1, CD52, RNF150, TRIM67, AMOTL2, NELFCD, DTYMK, SAMD14, ZNF324, NKAP, MRPL4, CA7, SORL1, CLEC20A, S100A8, HIGD1C, ZNF568, METTL24, MAVS, SHISA5, LYG1, MST1, MYL6, RMND1, LONP2, SLC41A1, NFIX, TSC22D1, FNTB, LLPH, PCGF6, FBXO7, TGOLN2, TOPBP1, TCEANC, FLYWCH1, FCHSD1, PLEKHA8, ZFAND3, DAPP1, KMT2D, CCDC51, TMT1A, MRFAP1, RXFP4, SLC16A13, PHLDB3, PGD, SEPTIN6, ADCY3, NAP1L2, DNPEP, SYN3, SLC47A2, TSHB, SMIM26, HSPA12B, DENND3, IGDCC4, PKP4, PROSER3, FOSL1, TRMT61A, AKAP8, GIPC2, FAM180A, ARAP3, TAS2R4, RNF113A, MTA2, ESF1, TUT1, BSCL2, UPF3B, TREX1, SNAPC3, GCA, ZNF580, SIAH1, MGAT4A, NUDT19, COL8A1, CALHM3, ZMIZ1, CCNG2, ALOX15, TMEM150B, NAT14, TRMT1, DNAJC27, INKA1, IRGQ, FRS2, SLPI, DBNDD2, TMEM161B, ELMOD3, PYGO1, LRRCC1, SPSB4, NR1D1, ATP5PF, ZFYVE26, MDN1, PANK2, PLCB2, PTPRN, CYB561D1, MITD1, SPIB, PIERCE2, NSUN4, SPAG9, GPR152, SAMD4A, RTL8C, GFPT2, NXF1, FNBP1, MTERF3, NCAPG2, AP5B1, P2RY2, MAP3K13, INIP, MTO1, KICS2, RPH3AL, KMT5A, MAP2K1, TXNIP, H1-5, NPBWR2, SLC22A16, FBXO30, RAB9A, ARPC3, H1-10, KCNA1, MRTFA, WFDC5, DUSP28, HS2ST1, OVOL3, RGS9BP, STAR, INSRR, NDUFA7, PCGF3, TH, RTN4IP1, NUCKS1, LDLRAD4, NF2, POPDC2, BRSK1, RP9, DPP8, GOT1L1, EXOSC10, LACC1, P2RY6, LURAP1, DNAJC8, RPS17, NDUFAF1, KLHL3, RNPEPL1, PSIP1, MUS81, MAN2A2, WIZ, KANSL1L, STRC, WNK1, HNRNPA0, NBEA, RHEBL1, N4BP2L1, GABBR2, ADAM10, CD44, FBXO17, OVOL1, ZNF428, UTP18, TCAIM, ZNF862, COA5, HMGB1, ZNF777, EIF4EBP1, CRYBG1, GHRL, ZNF581, PAGR1, NUSAP1, SLCO2A1, LEFTY2, IRAK2, ZNF445, CALHM1, CSF3, ANAPC7, RAB9B, GPR35, PCNX3, OSBP2, FSD2, ISOC2, DSP, ALOX5AP, HACD3, CRYBA4, SPEF1, TMEM179B, HACE1, RAD51B, FXYD7, CCDC106, DRAP1, ERMP1, MBLAC2, FAM89A, TMPRSS12, ACYP2, FGFR3, ATMIN, MC5R, CAPN10, ATF4, CCPG1, ANGPTL6, NDN, LYRM2, CTSZ, ITGA10, SLC11A2, S100A2, SH2D6, NTRK1, SRSF1, ASB5, SLC13A4, SAMD15, TTC7B, RNF216, ALDH3A1, ZNF566, SLC49A3, WNT10B, RET, TUBB1, NDUFAB1, RNF41, MRAS, PPIP5K1, TPST2, MARCHF2, MICU2, DYNC1LI2, LETM1, COX7C, CAPNS1, LRRC41, DIAPH1, SLC25A47, PFKFB3, FAXC, EARS2, RPL28, MRPS6, WDFY2, SLC17A5, CSKMT, PIK3R3, CORO1B, COX6B1, TAS2R5, KAT5, FNDC10, MAZ, BRSK2, WFDC2, CENPS, PSMA5, MKS1, PTCD1, PRKDC, SFT2D1, ARHGAP32, ZC3H10, HDGF, ARNT2, APLP1, RADIL, APEH, CEP63, SSU72, ARB2A, FAM199X, RPS19BP1, GINS4, DEGS2, CHST7, KCTD13, TP53BP1, ACADSB, POLR3F, SLC25A53, UQCR10, RPF2, S1PR2, DNAAF4, GRAMD2B, PHIP, ZSWIM9, MGAT2, KCNH7, PLEKHD1, RDH11, CLIP3, UNC50, NACC1, MTOR, WDR7, NMRK1, THAP8, NPHS1, PGLYRP2, SOX2, HNRNPUL2, SDE2, PARVB, ZKSCAN7, SLC27A5, WEE2, GLB1L, TRIM38, ING5, EXD1, CTNS, SLC25A36, CPT2, GCLM, ATP5IF1, KRABD3, STX5, BSN, PTGIS, LY6K, CSRP2, RAB2A, TRIM28, TTL, ZNF484, HSPB1, PHF14, BRCA2, DNMT1, SIL1, AGO2, NWD1, HOMER2, ITPKB, AHCYL2, ATP5MK, PDCD4, SBNO1, NDUFAF7, VAPB, GPR61, NRDE2, PRR9, IRAK1BP1, UQCRB, CPSF4, POLD4, CFAP36, VPS53, BTN1A1, CD151, GATA2, RPL27A, BUB1, KIF22, ZNRD2, U2SURP, EML3, GNAS, FBXL18, CTSO, POLN, GMPPB, RAB11FIP1, S100A9, BBIP1, CDK2AP1, OIP5, KCNC3, SLC35E1, LTBP3, ZNF184, KMT5C, BCL6B, CFAP91, MYH16, ZNF746, ZNF575, MPPE1, SLC4A10, LATS2, TAF15, TMEM278, S100A3, TF, SIGLEC1, ADCY1, PNPT1, TRPV1, NTRK2, FAM216A, PSAT1, RAB29, CAPG, ZNF414, NSD3, COL22A1, IRF2BP2, FAIM, TM6SF2, PPIA, FANCD2, RPLP2, EVL, KCNB1, RAD52, NT5C3A, ABCA4, ZNF784, NBEAL1, MRFAP1L1, EIF1AX, CGAS, ZBTB45, NEU4, ZNF226, SRM, IGF2, DNAJB14, PWP1, ETV2, GTF2E2, STRN3, ZNF576, MEF2B, ACAP2, CEP85, CHST14, ARHGAP33, BACC1, GOLGA7, METTL25B, MACF1, RTF1, MYO3B, UBA5, EMC10, ZDHHC17, ANP32A, ERBB3, BOK, AMD1, MBD3L1, SGCA, MED24, CTSB, HAMP, NME6, GATA4, KLHDC1, SNX29, SOCS5, TATDN2, ADGRB1, PDE11A, POLR3GL, HSPB6, RHBDL2, PEX14, MYO1G, NACAD, NOXRED1, DDN, RAD9A, ZMAT5, MPC1, KREMEN2, PYCR2, CWC22, SRPRB, TRIM27, N4BP1, ADRA2A, ARPC1B, RBM42, ID2, IKBIP, PURB, SLC16A2, PRDM4, SPG7, ANAPC13, SPMIP10, CIB1, WDR25, CIITA, DDHD2, TTC9C, DGKQ, KIRREL2, PRKAA1, PTGES, FBXO3, ATXN7L3B, MED15, ABHD17C, LRP1, UNC80, KCNK7, FZD1, GUCY1A1, RILPL2, TAC3, NR1I2, SUOX, SMARCC2, KHDC4, SMKR1, ADIRF, TDRD12, SLC38A7, SLC45A3, MTRFR, KIF1B, DRC2, RASAL2, PEX11B, INTS5, WIPF3, FES, FBXW12, DNTTIP2, PDK4, DNAJB2, GML, E2F5, PCCA, CCM2, ZIC2, MMP23B, PGLYRP3, CCDC122, POMGNT1, ARPC1A, MCF2L, ERH, PDCD5, LYL1, CCDC66, ROM1, NME1, GPN3, ATF1, CAPN2, GNAI3, P3R3URF, PIAS3, PRODH2, IFIH1, KIAA1549L, ZIC5, ANKRD34A, HELB, HDDC3, TXN, PSCA, FILIP1L, ATP5F1E, PPP1R2, PHACTR4, PRSS33, TXNDC9, SNCG, HAPLN2, AMPD2, MRPL24, RNASEK, USP20, MIXL1, ACAD9, MRPS12, USP45, MBTD1, CCNL2, ZNF398, PCDHGA1, KNSTRN, BAHD1, ACBD3, S100A16, CPEB1, UBAC2, ATG4B, SLBP, COL1A1, RBM45, DYNC2I1, TAX1BP3, NCBP3, MATN4, ETHE1, GLUL, INS, TRAPPC10, SYCP1, ARHGEF3, PRC1, PNISR, KCNJ5, MIGA1, LYPD5, TMBIM4, KATNA1, ATP2B2, TBC1D9, PDIA3, CDHR4, SIN3B, POLR2I, ZNF146, IGFLR1, PPP4R3B, NEXN, WHAMM, PPM1B, CLEC16A, ATP6V0E2, FAM110D, PCMT1, H2BC15, ANKS6, MMP28, ASH2L, PLXNB1, DES, S100A14, ABT1, MYBPC2, RPS5, TERB1, UPK1A, BPIFC, ABI2, GAS2L2, PSENEN, NDUFA10, NCAN, NEMP1, AMIGO1, DNAJB8, CHIC1, PM20D1, ARHGEF2, WNT1, MRPS23, FFAR3, OTOS, SORT1, KANK4, NSD2, GOLGA1, EIF5, CATSPER2, TMEM134, KCNN4, BFSP2, NEURL1, BPNT2, OLFML2A, TRAPPC2, RFXANK, DNAAF2, ANKZF1, RGSL1, AHSA1, ZNF391, NR1H2, EPX, TOR1B, ITGA2, CFL1, UBXN11, LMNB1, NRXN1, INAFM2, SYPL2, SAP18, MFHAS1, WDR62, CORO2B, MAST2, BORCS8, COQ3, MRPL30, SLC3A1, SLC1A7, DDX43, ZNF197, APOD, FASTKD4, RBIS, SLTM, PDAP1, GANAB, SERAC1, RAB5B, COX17, PAQR9, STRIP2, PSMC1, VIPAS39, CDC25A, COX8A, QPRT, MAG, NDUFS5, SLC12A6, SLC9A7, H2BC12, COPG1, GDPGP1, LRR1, SPRR4, MSL1, LY6D, CST7, SARS2, CHD7, CDV3, MVP, PTAFR, ADPRH, CDK5RAP2, ATXN7L2, ERI1, PATJ, SYNJ2, JRK, TSGA10, C11orf98, LGI4, IP6K1, KCNJ12, HFE, CLYBL, CARD6, MSTO1, THRA, GTF3C4, C7, PREPL, LMBR1L, SHPRH, NR6A1, TMEM38A, TOPAZ1, DHRS7, KIF1A, CMTM2, FILIP1, FDX2, CEP78, XPOT, ZDHHC20, TRAIP, RIT1, WDR38, RRAGB, ADSL, FOXK1, CAMP, CHMP2A, CKB, ABTB3, GCSH, ARV1, CALHM2, SNRNP48, KHDC3L, ATP11A, ZNF404, VPS33B, SKAP2, CEBPD, RNF123, IMPA2, UQCRH, PHAX, RAB6B, PA2G4, MACROD1, APCDD1L, DHDDS, UBE2S, LPCAT4, EPHX3, GNB1, TBK1, CCT2, FXYD1, NME2, ASIC5, SHOC2, AP2B1, INA, RPL35, GPAT4, CD22, IKZF4, RIC1, GINM1, EHHADH, RAD54L, ATP5MF, IQSEC1, TMEM272, ZNF467, NAPSA, ZNF45, EFEMP2, SH2D2A, VHL, C11orf91, SH3GLB1, TRPM6, LATS1, SLC25A29, CEP70, FCHSD2, ZWILCH, XRCC1, ANGPTL4, ANKRD6, ZNF628, RETSAT, SLC25A45, TBC1D10C, MAP7D2, NABP2, FDFT1, BAG5, SUGP1, DNAJB4, NFE2L2, SPATA4, OOEP, CLCN4, RCCD1, MPHOSPH9, NELFA, HJV, COL12A1, SEMA4B, PDE8A, SIRT2, APAF1, ACVR2A, COX7A2, VEZF1, CRYBG2, TOMM5, TLR7, S100A12, SOX9, FLCN, MASP2, B4GALT5, LYPD3, CEBPZ, SLC1A3, ANOS1, LYSMD3, LYNX1, PFKFB4, TNRC18, HNRNPF, VTI1B, TSPAN1, PDCD1, CDH13, PSMD3, EIF3G, ZBTB32, PPM1A, WWC3, GSR, ZNF565, ELK4, SPTLC2, TBCB, ZAR1L, DEFB136, ESYT3, SCRN1, COX7A1, S100P, CCNI, ADRB3, PIGN, DHH, TP53TG5, KCNS1, TTLL13, NAE1, ACTB, RELL2, GPX2, TMEM223, TAF5, TSPAN4, CTNNA1, SSBP1, PRKD3, RDH12, RAB22A, MED26, EPS8L2, GALNT3, SSR2, IER2, ZMIZ2, DUSP8, AKIRIN1, ZBTB2, RBPJL, NES, PRRT3, SDCCAG8, FKBP14, TAB1, TARDBP, MIMS1, CDC50A, TYK2, H2AC15, TOR1A, SEZ6L2, ESYT2, DCLK1, CABP2, CNOT1, PPIL4, TMEM161A, DISP2, SCNN1B, CCDC171, KLHL22, ARC, USF2, STX10, MYH14, ISG20L2, SIPA1, GPATCH2L, PRCC, CCDC9B, AP5Z1, PDCD11, RTCB, CPED1, GABPA, ALDH7A1, KANK3, LIPT1, CENPB, CDK19, AP3B2, EMC3, LIX1L, LGALS4, WDR11, WNT16, MORC2, ADISSP, ANKMY1, TMED8, NOVA1, ITGAE, PIGBOS1, TP53BP2, CDC40, BCAN, SLC39A5, RBBP9, RELCH, FKBP11, SCAI, HMCES, QRSL1, TCF7L1, AIP, SEL1L2, AK8, AVL9, PTGR2, D2HGDH, ANKRD26, DFFA, EMC4, PTPDC1, CEBPZOS, CENPN, SBK3, ANKRD35, RPL4, CABP4, DENND11, SLC60A1, JAM2, MARK3, CADM4, DZANK1, SLC71A2, TFAM, THAP4, HEATR5B, RNMT, FLYWCH2, GNAT2, TSPAN2, RAB11FIP4, MAP3K11, ZNF524, PRSS22, MYO1F, TMEM175, GOT2, GAL3ST2, LSM5, IRAK3, CGRRF1, SESN2, MARK2, LIN28A, RAPGEFL1, IGIP, NEIL2, EGFL6, FURIN, GTF2H5, PTDSS1, CHCHD5, CRABP2, NUP43, PLA1A, NXPH4, PIGT, PRSS16, S100A5
Column: zoad045_suppl_supplementary_table_s7.xlsx-Target_genes_cis-regulation-Unnamed_1; zoad045_suppl_supplementary_table_s7.xlsx-Target_genes_cis-regulation-Unnamed_4

Genes (91): ZNF628, GPATCH11, S100A4, PTGES, PTGIS, ATP11A, HDDC3, PCGF6, NAE1, TAF15, BRCA2, TUBB1, KIF1B, TCF7L1, DES, MMD2, ACTB, KMT2D, TAC3, VIPR2, CFL1, ZMIZ1, S100A9, LTBP3, ZNF484, PI3, NADK, IGF2, CAMP, CETN3, CD44, FKBP14, FAIM, TMEM179B, MRTFA, RAB11FIP1, MAP3K11, SNRNP48, ANKMY1, TXNIP, ATP5MF, NDUFAF7, PFKFB4, BSCL2, KIF22, PARVB, MYO1F, KCNC3, PNISR, DENND3, FES, LRRC10, SLC13A4, PGD, HJV, SH3BGRL3, WFDC2, ANAPC13, ZNF580, CDHR4, DRC2, PLCB2, CMTM3, ARAP3, FOXK1, ALOX5AP, NMRK1, PURB, ZNF404, HFE, NEIL2, S100A8, OLFML2A, LMNB1, ALDH3A1, FURIN, SAMD4A, DAPP1, ADAM33, PRSS16, S100A16, EIF4EBP1, IQSEC1, EPX, ZNF197, ARPC1B, S100A12, AGO2, ESYT2, ATOH8, PRC1
Column: zoad045_suppl_supplementary_table_s7.xlsx-Target_genes_cis-regulation-Unnamed_8; zoad045_suppl_supplementary_table_s7.xlsx-Target_genes_cis-regulation-Unnamed_11

Genes (674): TNIP1, NCF2, KMT2D, ZNF181, EGLN3, FBLIM1, SLC26A2, RREB1, VAMP2, PLP1, TGFB1, ATP2A1, NPNT, ATP5MF, PREX1, CCND3, CCDC91, NHSL2, ZNF692, ZNF865, SSH2, TMC6, ITGAM, CLIC5, SOX18, GPER1, SLC10A5, GFOD1, ERF, DGAT1, GPR88, GNA15, ARSD, ZFP36L2, DRC2, PRPSAP2, MYH9, DSC2, SLC10A3, TALDO1, TENT5C, ETV6, MAPKAPK2, SERTAD2, MALL, DOK1, ARAP1, SMIM8, THOC1, USF3, ZYX, PFN1, SCUBE1, ZFHX4, TMEM182, PBX3, CHMP3, DOCK2, HAPSTR1, FPGT, INPP5E, RGMA, CORO1A, GMPR2, PAPLN, MMD2, POC1A, STING1, ZNF502, WRN, GNG5, SLC7A1, BPI, HIPK2, TXNIP, HFE, NAE1, DAP, SEL1L, HCFC1, PAX2, GKAP1, ARHGAP4, PLEC, YAP1, CIC, CPAMD8, MYL9, PPP1R3D, RNASET2, AKNA, MRTFA, GCHFR, COMMD3, FMO5, RUVBL2, ZNF84, NFATC1, TIMP2, S100A9, ATP5F1D, CFD, ZNF404, CCDC112, AIF1L, CNTF, LRP10, ALDOA, AFF1, ZMYND12, FLNC, FMNL1, KIAA2013, LRRC8E, MNT, WAS, LAIR1, RIN3, TET3, ATN1, MS4A7, LTF, CDT1, VIPR2, DES, MMD, PLPPR3, CD34, PIK3AP1, ZNF433, PTGS1, NDUFAF7, FBP1, NPTX2, RAB27A, AGO2, POLR2A, SEPTIN1, LRRN4CL, TTBK1, ABO, ZNF710, ARID5B, PLCG2, SLC9A2, HVCN1, CCDC181, B4GALT1, PTK2B, HNRNPC, HIPK1, LUC7L3, CLK4, SAMD4A, SLC38A12, ZHX3, TIGD2, RUNX1, CNPPD1, SEMA4A, LRRIQ4, MCPH1, PLP2, CMTM3, SCAP, NCF4, CCDC175, PITPNM2, CFL1, BSCL2, TOR4A, ZNF280D, FERMT3, TRABD2B, SRFBP1, DDX50, PER1, ORMDL3, PTN, TRUB1, SCRN3, PRRT1B, ABCC4, IFI30, ZKSCAN2, RNF152, RAPH1, FLNA, BRCA2, ORAI1, ENDOV, ADGRE5, GPNMB, RPSA, PPIL3, RGS14, CFAP298, GJA4, CXCL12, MAP3K7, MTHFS, SEMA6C, MOB3B, LAT, IFT52, TNFAIP3, PPP1R14B, EMC2, TBC1D22A, DCTPP1, GATA3, SLC29A1, CPNE2, CDK6, FOXO3, TLN1, ZNF326, RWDD2A, PLS3, UNC13D, FOXN3, GFI1, PPID, PLBD2, TMEFF2, ZDHHC12, ANO1, TNS1, SHISA9, CCN2, NCOR2, SLC15A3, GPX1, LTC4S, ZNF580, CYBRD1, TSEN54, FOSL2, DUOX1, SELPLG, CD3E, ANKRD45, WIPF1, CLPB, CTDSP2, ZNF300, GRK6, EVI2B, HECA, LMNB1, CCDC190, HLX, TNFRSF1B, AMPD3, NBEAL2, ITGB7, RAVER1, PLRG1, LMX1A, TVP23A, LCP2, RWDD4, MOGAT1, TBX19, S100A16, RGS16, KLHDC7A, CASR, RERE, CFP, ENG, ABCC1, SLC30A1, C5AR1, BCL2A1, GSDMD, LMCD1, ARAP3, GUCY1A2, CD163, CDH23, MIDN, HCK, ACAN, NRGN, LNPEP, PIK3R5, ARHGAP45, RNASE4, UHRF1, MKKS, GIMAP8, RIPK3, SLA, MCM4, ZMYM1, ATOH8, PEAR1, ANKRD22, TTC14, TRNP1, ELF4, CDCP1, CCDC89, HCLS1, CCDC88C, ADRA1B, SOWAHD, MDGA1, MMP9, TSKU, SLC13A5, SNRNP48, EIF4EBP1, ICAM3, KCNC3, BTBD2, ZNF385A, GOLGA5, FCGR2B, PRR5, IL17RA, PTPN18, WEE1, PRAM1, POLM, FURIN, BGN, NRIP2, ZNF503, PGP, MRPL48, MGAM, PIEZO1, MICAL1, SLC25A39, GEMIN6, PACS1, LSP1, ARRDC1, RAC2, MTLN, ICAM1, MYO1F, NSMAF, ADAM33, ZNF33B, SREBF1, FAM149A, SERINC2, HELQ, PARVG, EIF4EBP3, MBD6, POLI, SEMA6A, AUNIP, MYLK4, SLC17A8, MSRB1, UCP2, ABCA13, CD37, DAG1, SHLD2, MAPK13, TRMT13, CMTM7, PGD, RPS10, LAPTM5, MAT2A, PTGIS, CLEC5A, UNC93B1, CBL, PCDH7, CHL1, ZNF713, PTGES, GPR85, HAO2, PRKCD, ZFP36, DRC8, UBALD2, TRA2A, SLC16A5, GAB2, STRA6, CLSTN2, CHP2, SH3BP1, IQCB1, KIF1B, COTL1, ITGA2B, RTL8C, SYNGR2, IL4R, MFNG, ZBED5, ACTB, IGFBP5, ZFP90, LRG1, DNAJC12, IBA57, ZFP41, VSIR, ARID3A, TMEM178B, RCSD1, SETBP1, SLC16A11, SH3BGRL3, PGLYRP1, SCNN1A, LDB3, HSH2D, GLIPR2, LYN, LTBP3, INO80D, HDAC7, RUFY2, ITPRIP, TKT, CCDC43, ANKMY1, PTPRF, SCG3, ST6GALNAC2, CAPRIN2, RXRA, TUBB1, INPP5D, GABRA3, BRD4, TAF15, KCNQ1, VDR, ALOX5, KLF16, PRSS16, PABPC5, METTL14, ARHGAP25, TCF7L2, ARHGAP9, FES, PSMB9, DAO, IQSEC1, ING3, ZNF583, SLC45A4, ALOX5AP, EGFR, FGR, CKAP4, TCEAL5, PNPLA2, ST6GALNAC3, BBOF1, GLMP, TDRD9, SLC6A17, CDKL5, ERAP1, STAT5A, IRF2BPL, NEIL2, MPO, SIRT4, SCAMP2, SLC26A4, RPL12, SLC16A3, FGFRL1, TCEAL9, EAF2, FLI1, BCL3, GPATCH11, SH2B2, PCGF6, DCX, ZNF789, ST3GAL6, SUSD3, RBM12B, GSE1, CNTNAP2, NCF1, LCOR, TMC3, GUSB, ZNF182, FOXC1, FAIM, TCIRG1, ATXN7, GPSM3, IGF2, KLHL23, NXPE3, SRSF6, ACTN1, SFRP5, PABPC4, SELP, SCAND1, CREBBP, FOXP4, TMEM42, GEMIN2, CA12, RFLNB, PRLR, PURB, FZD9, CXCR4, SLC13A4, MEF2D, CD44, TSPEAR, HDDC3, NREP, PLAUR, KLF11, CD14, STAB1, KPNA6, ZNF469, FHL3, MAPKAPK3, MOBP, MUSTN1, ATXN1, CHI3L1, MYL11, NMRK1, FOXK1, HBA1, BBS7, TRPT1, SERPINA1, CHST12, CDKN1C, DOCK8, CRIM1, CLMN, SMCR8, TICAM1, TBX4, FGD3, LCN2, SLC22A8, CCDC159, GPRC5A, CCNH, NUDT8, PTP4A3, TYROBP, NOTCH2, FLT3LG, ZNF197, TCAF2, THAP11, CEP290, PTPN7, SPI1, HEATR3, TOB2, NOTCH1, TCF7L1, TNS2, DOK2, FAM168A, SLC12A7, APOBR, TSPO, NIBAN2, TNFRSF6B, SLC6A20, NHSL3, PTPN6, LRCH2, VASP, PFKFB4, CDKN2D, PAG1, GATAD2A, LEO1, EMILIN1, ZFHX3, ATP11A, BRPF3, CPT1B, MBOAT7, ACKR5, FKBP14, CD248, NFAM1, KREMEN1, PCSK6, SVIL, LIMD2, CFAP53, DIP2C, IDUA, RIPOR3, DOK3, CSRNP1, LPAR3, PYCARD, PNISR, PDLIM7, ACSS1, MSH2, EMP3, B4GALNT3, NADK, TBC1D2B, ZNF296, COBL, PTPRCAP, POLD2, PROM2, VWF, LRRC10, KLF3, ACAP1, MAP3K15, LRIF1, GMIP, UBTD1, ZNF628, ARL13B, DPY19L2, PRC1, ARHGDIB, ZNF329, CITED4, ZNF652, CHIT1, ZMIZ1, PRRC2B, HACD4, ITGAL, RUNX3, PPP1R3E, LMNTD1, IGF1R, AKAP13, CHST4, ABHD2, RARRES1, SPINT1, IRS2, CEP19, TAC3, DENND3, CHMP4C, TMEM79, KCTD12, IQGAP2, ITGB4, ASPHD1, NCKAP1L, STMN4, S100A4, RGS19
Column: zoad045_suppl_supplementary_table_s7.xlsx-Target_genes_trans-regulation-Unnamed_2; zoad045_suppl_supplementary_table_s7.xlsx-Target_genes_trans-regulation-Unnamed_5

Genes (40): ESRRB, GAB1, BDP1, TRIOBP, AIFM1, WBP2, ADCY1, COCH, MCM2, CIB2, TBC1D24, PDE1C, MPZL2, MAP1B, ATP2B2, P2RX2, GPSM2, CD164, SCD5, EPS8, MYO6, CCDC50, MYH14, SLC12A2, HOMER2, ELMOD3, TJP2, DMXL2, WFS1, SERPINB6, GRAP, CEACAM16, GAS2, PPIP5K2, GJB2, EPS8L2, RDX, ESRP1, MYH9, OSBPL2
Column: zoad045_suppl_supplementary_table_s9.xlsx-all-vs_-all_BLAST-hearing-loss_deafness_genes

Genes (1676): FOXN3, CARMIL1, TMEM141, RBM23, THUMPD2, APP, MRPS11, CNN2, WDR54, N4BP1, MAPT, ZNF362, CDAN1, FKBP1A, ILF3, MEGF6, VWA7, AGO1, NRM, PRKCI, ARHGEF1, P2RX2, PDCD6, IZUMO4, TMEM266, TCF7, GOLGA3, SRC, CAMK2B, KCNH6, COMMD9, VPS11, ZNF106, ZDHHC20, PLEKHB2, TNNT1, DPEP1, TSNAX, EZH2, MALSU1, HNRNPA2B1, MED15, HNRNPAB, PLD5, MAN2C1, KREMEN1, DOCK7, TSPAN4, VTI1B, BTRC, PABPC1L, NFIC, UACA, PLPP4, MGME1, MRPL13, TLE2, CDC14B, TMEM143, SEC11A, NOC2L, WNK4, CCDC17, PAFAH1B3, SELENOO, DAZAP2, CLTA, ZUP1, ADGRG6, CALU, SIRAL2, INPP5A, ATG16L2, RAPGEF2, TFDP1, CALB1, MPP3, CD55, APPL1, FXYD1, AK2, ECHDC2, TPCN2, MARCHF7, GINS2, DBN1, EML5, PAPOLA, ATE1, TPM3, YTHDC2, C1GALT1, TRAPPC4, SLC4A7, MTRES1, BRD3, DPY19L4, DPY19L3, ALKBH6, CERT1, DNTTIP1, DAZAP1, CISD3, LRRC41, NOX3, USP54, SRGAP2, LCN2, SMURF1, ABITRAM, MDP1, PCM1, SLC43A1, INTS11, FAIM2, GABBR1, PHF19, SETD7, SYVN1, PRKAA1, TESC, RALGDS, IL16, TRIP12, UBR5, RNF14, ANXA7, CFAP210, CACNA1G, SURF1, RETREG3, SUN1, MTMR10, CLDN19, ARHGAP45, SYT13, YRDC, TATDN3, METTL9, DMP1, PLCD1, YBX1, CATSPER2, CLCC1, LSM14B, STK24, PUS7, KIAA0753, PJA2, GDPD1, CAMK1, RIC1, CLASP1, BABAM2, TNS2, FAM107A, PLCB4, KCNK10, ABLIM1, SELENOW, FBN1, SYT12, MEF2D, SNX22, SLC13A5, KIF22, ARFGEF1, NSMCE2, MPDZ, NECTIN4, ZFAND1, GLRX3, RAB2A, PEX10, MACF1, SFXN5, VCAM1, GUK1, PCBP3, FBXL6, PSENEN, CAP1, PXDN, PFKFB4, VCAN, HPX, ESCO1, DAPK2, CFAP70, UBR7, TACC2, RAB37, NDUFAF5, CD74, SORBS2, GSE1, SNX16, HINT3, AFDN, PCNX1, PPP1R37, MAG, PIH1D1, NCOR2, TMEM68, ALDH3A2, TRNT1, TAF15, HIF3A, EDRF1, ZNF140, RPS24, EIF4G2, CRLF3, YTHDF1, KASH5, ZNF451, NFASC, YPEL4, VPS16, BBS4, MRPL38, SLC6A13, SPARC, ATP9B, POLR2C, NBN, USP19, GAK, CLIP1, MTG2, PRPF19, ITFG2, TEFM, KIF2A, PLEKHO1, VWA5B2, PTPRA, ELL2, MTMR1, SPRED1, MBNL2, OARD1, OSBPL1A, SLC66A2, SLC24A5, NFAT5, THAP7, COL5A1, DLG5, KIAA0513, NIPSNAP1, AJUBA, CKB, TMEM178A, EPC2, PHTF1, ENO2, YKT6, EPS15, CIPC, SLCO1C1, FGFR2, IFT74, QNG1, RAPGEF3, SIPA1L2, TRAPPC14, NME2, PAM, ATXN2, SMAD9, PRMT9, SPHKAP, RALGAPB, GNPAT, TPD52L1, POLR2F, MICOS10, LCA5, SZT2, PRUNE2, MED12, OPLAH, HINT2, PIP5K1A, PAN2, BICDL1, FUT8, TUT7, BIRC6, TCFL5, GORAB, PPID, HCCS, ADAM15, PFKP, DENND6B, ABLIM2, TLE4, CLCN6, EMSY, EIF3C, ADGRA2, SUGP2, ZNF276, DCTN3, DENND1A, HBM, ATG4A, EML4, SLC37A4, AP1S2, HPN, KDM6A, TRPC1, HEPACAM, ZNF862, NIT2, KIF1B, SNX6, TMEM18, CARD19, KRTCAP3, PHKA2, CELF3, TYROBP, SLX9, ZNF605, TSC22D1, INTS13, TRIM45, FBXO22, RNF207, R3HDM2, PCBP2, NSD1, RNF216, IQSEC1, DHDH, CNTROB, TIMCC, ASPH, MBD3, RBBP6, CNOT1, SH2D3A, SLC44A2, OXNAD1, LAMP1, UCKL1, MUS81, FANCA, CEP43, PPP1R12A, CTNND1, FBXW4, NUMA1, SRSF11, SLMAP, SLC4A5, SORBS3, WDFY3, MIPOL1, NUDCD3, NT5M, ZNF521, HMBS, AHI1, RAPGEF6, TRNAU1AP, PREB, PPM1K, SLC11A1, COMMD7, KCNH4, ABHD14B, AGTPBP1, TLE3, FOXP4, UBP1, NEO1, ACAD10, NNAT, CTDSP1, RIC3, MAP3K3, NDFIP1, RBM38, PRPF40A, BRAT1, ALKBH3, DOK1, PBDC1, POLA1, FHL3, RPL11, KANSL2, DCXR, NAA25, IPO13, CERK, ULK3, PLXNB2, TVP23A, DPP7, FLVCR1, SLAIN2, AFAP1, TSEN54, COG1, RBM33, STK10, MDGA1, CEP95, AHCYL1, PCCA, CYP39A1, ATF2, ARHGAP9, AK8, C2CD5, ENY2, INPP5E, AHDC1, UAP1, CEP78, KDM4A, CDK16, FNBP4, UBA3, PTPRS, SYNJ1, TEX264, PPFIA4, CLCA2, STS, FSTL3, SYTL1, RTKN, XPO7, ST6GALNAC2, TTLL5, ITGA7, KIF21A, PPP2R2D, ZNF335, SIRT1, NBR1, EWSR1, PXK, ZNF667, ZFAND6, ZNF618, NEURL4, RHBDF1, AP1B1, EGLN1, C22orf23, ATF6B, PIP4K2C, HECTD3, SENP6, RSAD1, SRM, DMXL1, ATF1, USP32, FIP1L1, SNX14, PROSER3, NDUFAF6, FLNA, ZNF684, NAA35, LEF1, NFE2L1, UHRF2, CASP9, ZNF211, AGAP3, CPSF7, ATP2B2, ATP6V0B, RAP1GAP, ATXN7L2, CLCN4, CCDC50, SIRT2, ANKS1A, FAM184A, ICE2, GULP1, HELQ, ATP5ME, LSR, DBNDD1, LAMTOR5, RAB2B, PIGO, PLEKHA1, ANGEL2, CENPT, BABAM1, KMT5C, OSGEP, AKAP8, DAAM2, ORMDL2, ARRB2, BAZ2B, GPATCH4, NSD3, SMARCC2, SPAG1, BORCS7, PIK3R5, GARNL3, COPS8, SCN4B, USP21, HAGH, FADS1, STX10, RPS6KB1, PTGDS, FTL, PRPF39, ANAPC4, ZMYND11, KHK, EIPR1, POLL, PPIB, QTMAN, LSM7, MRPL58, STX12, CEP250, MINDY2, BRD9, CASD1, SMIM29, MCM4, ZNF213, TRMT1, ELMO1, MECP2, ZMIZ1, MYL6, GASK1A, TNK2, OPN3, TMEM214, FEZ2, PPCDC, STX2, EHHADH, PEX6, STAG2, RTN3, LENG8, CCNDBP1, PPIE, PDS5B, AFG2B, PDPR, DDX50, ARFGAP1, SPATA6, COL27A1, NME4, QTGAL, FAM20B, CNOT9, TSC2, TRAPPC8, ZMPSTE24, PHF20L1, KCNAB2, SCARB1, TRIO, DHPS, ADCY1, DLGAP4, PTS, ST6GALNAC6, DRC1, ALDH5A1, DYNC2I1, TOE1, KPNA1, WDR86, PRR5, EGLN2, USP9X, ACAA1, MAP2K2, FDXR, CEP70, RAB7B, GGA1, CFAP20DC, KTN1, TNFSF12, KIZ, CCDC136, SLC4A11, ANKRD37, WSB1, NMRAL1, TRIP6, NUCB1, LRRFIP2, GCN1, TONSL, ADCK5, ADGRL2, SPEN, COMMD3, TPM2, CLNS1A, QTRT1, POLN, GATAD2A, FBF1, GPN3, TFG, FHIP2B, NPTN, TECR, CTNNAL1, MARK3, ANKZF1, RAB18, MTSS2, PHKB, PDLIM3, WNT7B, PDZD11, KDM4B, DDX46, TMEM52, RBSN, INTS6L, TET1, CCNH, SEZ6, FAM13B, CEP290, IAH1, NASP, GDPD5, CIMIP2B, TPP1, ARHGAP12, HDDC2, PAPSS1, CSMD1, TNPO1, FBXO15, UBE2F, USP15, CDO1, SOD1, MRPS2, DPAGT1, FAM216A, PPP6R3, RBM39, TOR1B, MAPRE1, AP3S1, COL11A1, LZTFL1, SCARA3, SLC38A6, DLG1, TRIM33, NDUFA3, MUTYH, SZRD1, IDUA, GFM2, SSX2IP, ALDOC, RRP9, HMBOX1, IGHMBP2, EGFL7, MTRF1, RBM34, ATG2A, NOPCHAP1, AP5Z1, WSCD1, PTPRF, ANXA4, PLCG1, NOMO1, TMEM175, MYCBP2, LGALS1, SCG5, CORO6, GRK4, NQO2, CLIP3, CCDC88A, GNL3, IL11RA, SLC60A1, YTHDF3, XRCC6, LARP1B, ATP11C, RUFY2, MFSD11, PFKFB3, BPTF, PHKG2, TNPO2, ALDH16A1, GOLGA4, ATP8A1, DUSP22, PPP1R13L, THOC1, MSANTD1, PHLDB2, DYNC1I2, ALKBH1, MPHOSPH6, CDADC1, IDE, KCTD1, FHOD3, SLC2A11, TTLL11, FARP1, KDELR2, PSKH1, ECI2, NAPG, FRYL, APMAP, NCAPH2, OSBPL5, PPWD1, TUBGCP2, TMEM205, MAGI2, SLC27A5, LPCAT4, JMJD4, GPT, PPFIBP1, NR2C2, MTARC2, PDLIM7, SLC4A4, BLTP3B, COMTD1, SHF, VEGFA, DOCK9, RAF1, NEIL1, UVSSA, SMPD4, RANBP3, NOSIP, RAPGEF1, PEX11A, HNRNPH1, ADAM23, CACNA1A, EMC10, BLTP2, HDAC3, WDR31, SPHK1, RHOQ, ERG, PHF20, POLD4, EDC4, TBC1D13, USP35, PER3, MLLT6, ATG2B, AGRN, MICAL1, IRS2, EIF4G3, RYR2, YWHAQ, TAC3, SLC2A9, ERICH1, NEIL2, TCF4, CCDC85A, TXNDC9, ITGB1BP2, EXOC3L1, EPS15L1, MBOAT2, ACAP2, SYBU, ENPP2, CD47, PPP4R1, SETD6, NRBP2, SLC30A9, KIF16B, DNAJC5, GAREM1, PPIP5K1, MYT1, RGS12, PPP6R2, VRK3, SAMD14, UBAP2L, USP24, NDRG4, LMBRD2, CARS2, TRIM68, RAD9A, MCRIP2, CACNA1D, MAD1L1, CNTN2, RAD21, MTA2, TRAK1, NF1, EPHA10, TLN1, R3HDM1, QKI, RHEB, NSMCE1, ATP2B3, LSM14A, PAXX, TSPAN2, PSME4, NDRG2, MGAT5B, GANC, ARHGEF4, TRMT10A, SMARCA1, SREK1IP1, TP53BP1, CDH2, GRIP2, STMN4, SYNE1, SGIP1, EHMT2, BRPF3, ANK2, GTF3C5, PKM, PPP2R1B, TPRA1, STARD6, TMEM242, COX7B, MAP2K4, RUNDC3A, ARHGEF28, ARPC3, GFOD2, ATP2B1, PSMB1, ACIN1, STX18, SNX3, NRXN2, CCDC28A, RRAS, ABCC5, PLEKHH3, GARIN5A, YEATS2, BLVRA, ELOVL6, MCAM, AP2A1, EEF2K, HDAC7, ACAP3, HHATL, WDR83, ATP11A, NTHL1, EML3, PBXIP1, GSTA4, ETV1, PLEKHA5, DNAAF10, HMGN3, ACTN4, PLA2G4B, CEP126, TMEM134, SIRT7, RTN4, IQCE, DNTTIP2, DRP2, LRRFIP1, MLH1, ADAP1, PLAC9, URB1, FNBP1, NREP, GTPBP3, WRAP53, DENND4C, DESI2, ESRRA, ABCC10, YARS1, PRSS16, HEATR5A, VPS13C, CDV3, RGS7, CDK5RAP1, USP6NL, CUL7, CCM2, ANKRD28, NAXE, PRSS36, PLEKHG3, ACSL5, IPO9, NME9, AIF1L, PEX26, PRRG2, ARPC4, TNS1, SLC39A3, BCAM, ARHGAP21, ATPAF1, ANKRD29, REEP1, PGAP1, ACTR2, CYTL1, TCF3, SPRED2, KLF7, ARHGEF2, DLD, PPM1M, SSH1, RBM42, ATP7B, SMYD2, NFATC4, CARF, ARFIP2, ECSCR, ARV1, PPFIA2, KCNH2, UBA7, ALG13, SSBP4, KIAA1217, SPATA7, GPHN, CDHR4, DONSON, ANKS3, TRMU, FANCE, CHD6, CRTC1, PLEKHJ1, TCEA2, HACE1, SNRPN, MOSPD1, SYNRG, DRC4, BAALC, NGB, PAIP2, IRAG1, COCH, PLLP, LRCH1, PAX2, CCNY, WDR59, CARMIL3, VPS28, SVIP, IKBKE, CRCP, GPCPD1, HNRNPUL2, KARS1, EIF4H, MEAF6, MAPKAP1, MTDH, TMEM120B, FAM76A, NIN, LRTOMT, SLC22A5, TPT1, CHTOP, FBXO8, ATAD1, PSMB6, FAM133B, ARFRP1, SRP19, IMMT, NT5C3B, GPATCH8, MEIS1, KAT5, CYB5R4, NUMB, CDK6, POGZ, TLCD3B, SYNGAP1, LMBR1L, HSPBAP1, TSPOAP1, ADD1, USP48, OSBPL6, APLF, CFP, TEP1, KLHL17, APOM, SYDE1, CYP27A1, RPL28, CCDC171, TUBE1, B9D1, WBP2, DMPK, PAFAH1B1, MFF, RASGEF1A, ARAF, PRKAG1, NTAN1, TMEM17, PIAS2, EPHA8, ZNF157, TVP23B, HMGN2, UBE3A, CDS1, RBM15, NR2C1, GIMAP6, BPNT1, GNMT, ANK3, VPS41, PTDSS2, DHX33, CAMSAP2, RANBP3L, NFXL1, TLE5, PIDD1, TRIM9, AAK1, UBAP2, GCSH, SLC12A2, FBXW9, NARF, IRAK1, MFSD1, JAG2, PLOD3, ZNF692, SPTAN1, YY1, DHODH, UBXN2B, CACNA1B, SLC25A36, GALE, BECN1, HSD17B10, ARHGAP23, COX5B, DENND10, PCBP4, TENM3, RBFOX1, MTA1, PNP, LTBP3, CRELD1, ANKS1B, REXO2, CDPF1, UBXN11, EXOSC8, TAF1B, PROM2, CEP104, CCHCR1, APOO, OTOA, RBMS3, GCLC, HERPUD1, DNAJC14, MYOF, VPS9D1, MIB2, METTL3, TRMT44, NPRL2, DTX2, MBNL1, HCFC1R1, LRPAP1, RAD23A, ABCA7, ABCF3, GABRA6, PRRC2B, UQCRH, THEM4, SNX17, ATRAID, CEMIP2, VAMP4, FAM193B, ATP5MC2, MARF1, MKS1, GRK6, GTF2I, SAP30L, CAMP, LYPLAL1, SNAP29, SNX19, CHKB, CD200, CERS6, MAP4, GK5, SCNM1, SRRM1, MAST2, TCERG1, ATP6V1H, TMCO6, UBR2, SEMA4C, NFATC1, CHN2, PHLDB1, UBE3C, KIF1A, ATG13, LONRF2, RAB31, SGTA, MORN1, ROBO2, REEP5, RFX1, TBC1D9B, UIMC1, TYRO3, APBB3, PRR5L, GYS1, ATP11B, ZFYVE19, DMTF1, BAG6, ABCF1, MAGED1, CCDC107, ALG5, FHAD1, NOCT, CD2AP, CHD8, USP7, ELMO3, BARD1, UPF3A, RHPN2, KMT5B, USP44, PALM2AKAP2, CYB5A, APLP1, ALG3, NOP56, AUP1, ANKMY2, ACSL6, GSTA2, IRF9, METTL17, MRPS22, AGTRAP, DNAJC3, MTHFR, ZNF263, SEMA6D, DYRK1B, COX7C, SLC67A2, PRXL2C, LRRK2, CHUK, SHOX2, NRG2, ARHGEF40, SFXN2, SSB, CLIP2, SLTM, EIF3H, AHCYL2, RBM10, GGT7, PPM1H, CRIP3, SGSM2, IFT25, ATPAF2, VARS2, CHI3L1, CUL2, SEPHS1, NIPBL, CC2D1A, PGAP2, TXNL4A, TDP2, ATP6V1C1, GDAP1, EPN2, PRRC2C, ATP6V0A1, SMOX, IQGAP1, ARHGEF11, ARIH1, KYAT1, DAGLB, POLR2E, STARD10, SLC16A13, EPB41L1, BAP1, CHKA, PPOX, RUNDC3B, WDR18, PAX6, EPRS1, CROCC, PSAP, RNF181, RPS6KA4, YPEL3, NAA16, STK25, RNASEH2A, NUDT13, ATP13A3, C5orf22, TCF7L2, DDX19B, MRPL52, MTFR1, PPP6R1, CLSTN1, BBS7, CPEB2, ZEB1, HOMER3, MAP3K9, RNPC3, CNOT2, ARID4B, GINS1, IPO8, MRAS, DDHD2, SLC29A2, PHF10, SUMF2, SH3GLB2, BRSK2, PXMP2, ADAMTS10, EVI5L, PPRC1, ANKRD6, TARBP1, STX16, RABL2A, AFMID, GLT8D1, BCAN, TOP2B, PICALM, DCP1A, PRPF3, BRPF1, TCF25, SEL1L3, SNAPC3, ANTKMT, HNRNPC, AGAP1, CCDC61, FBH1, ARHGEF37, PMVK, SKA2, MBP, NT5C2, CAMK2D, ANKRD13B, KIFC2, TUFT1, ZMYND8, CLASP2, TMPRSS5, GGCX, RSRP1, MPV17, SMARCE1, MOCS1, LIG3, RPL5, PPP2R2B, TMCC2, MYRF, VMA12, HSF4, NBEAL2, SFXN3, MRPL24, RCBTB1, CLK4, PCYT2, ATXN7L3, ANKRD39, PRDX6, GRAMD1A, RUVBL1, TOM1L2, SCN2A, ELAVL3, ASH1L, KIFAP3, MAP6D1, FUZ, ARID5A, SF1, RPAP1, TNNI3, CDC42BPA, KIDINS220, CD82, SETD5, ZFX, ICA1L, CYB561D1, N4BP2L2, RGS10, MSH5, RPL18A, ERCC3, SGK3, RUSC2, CACNB1, ANKRD35, CA9, OGG1, ZNF251, SEMA3B, SF3B2, RNF157, KCNJ9, MTFMT, GMPR2, LRRCC1, MED10, ABI1, SPAG5, FXR1, TMEM208, IL17RC, IFTAP, IQANK1, SMPD2, PRRC2A, MOCOS, EPB41L2, PSMA3, CEP57L1, PDE8A, CNOT3, B4GALNT4, TEAD1, SUPT5H, KLHL42, TOMM34, PRKRA, MORC2, ADGRL3, NUBP2, GTF2H4, SLC19A1, MTMR3, CEPT1, LLGL2, DENND4A, TSTD1, DCTN1, MAP4K4, SIRAL1, PANK2, CEP44, NUDT16L1, NCAPG2, FAM171A1, ITGA10, MAPK11, SOX13, USP11, SP4, FDX2, FGFR4, MLLT10, MTX2, CERS1, ITFG1, DENND2B, PTGR2, CDK19, CASKIN1, AKAP8L, UNC13D, ZNF227, HERC1, RGL2, CIRBP, VHL, ZFPM2, TMEM181, PROS1, PLIN3, MAST1, BCLAF1, PHYHD1, GPATCH2L, THOC5, EEF1E1, OPTN, TENM4, FXN, TMBIM6, DHX29, PBRM1, CSRP2, MXD4, CCM2L, DPH2, FUBP3, MICAL3, SLC9A3, POU2F1, ATP6V1E1, GPAA1, PRKCZ, INO80E, NCOR1, LRRC74B, FXYD7, PEPD, PHF11, LARGE2, CEP112, DNM1L, BCAS1, NISCH, BBX, ATR, LSAMP, BCL10, MAP1B, KCNQ4, ITGAE, SCRIB, ANKRD16, NAPRT, PIK3C2B, FBXW5, PCF11, OTUD6B, KLHDC3, UNC5B, ALG8, COASY, METTL23, FTSJ1, MAN1C1, WDR48, LLGL1, ZC3H7B, UBN1, HYCC1, TBC1D19, MIEN1, HACL2, FAXC, DNAJC15, NTM, ATXN7L1, ZMAT5, MYO19, P2RX6, EMC2, POLR2D, PENK, MBIP, GIT2, MROH1, PITPNM1, RPRD1B, PTTG1, SCFD1, HIKESHI, MYO9B, FLII, LAS1L, PIK3CD, PRIMA1, MCOLN2, GOLGA2, SUCLA2, DHX57, PLCH2, PPP1R1A, SLC12A4, HLF, DTYMK, UBTF, TJP2, C8orf88, IDH3G, RHOT1, RBM5, ARRDC2, RPN2, GABPB2, TMCO1, HERC4, RABL6, DIPK1B, LAMA2, CEP295, SLC50A1, GALNT12, TNRC6A, SEPTIN1, RPH3AL, IMPDH2, HUWE1, TNIK, BLOC1S6, KIAA0232, FMNL2, ZNF79, DMTN, MAP1A, NUP54, ACTR3B, SYT17, CDK2, FAHD2A, TIA1, SF3B1, CA7, ZNF384, MPZ, TACC1, TMLHE, PCSK5, SETD2, AMDHD2, ICA1, HOOK2, TSTD2, MON2, RPS6KA1, AMN1, CAMTA1, ZFP91, MIER2, SLC33A2, DDI2, PRPF40B, PLXNB1, SLC13A3, LMBR1, FLNB, ATP1A2, ASAP3, IGFLR1, PFKFB2, LYSMD1, CBX7, KHNYN, TEX2, VSTM2A, SLC6A12, PHF21A, PEX14, STRN3, TBCE, LONRF3, SAXO6, GUSB, ATG12, ZNF839, CIAO1, SCMH1, MPHOSPH9, EFR3A, NFATC3, PER1, ZMIZ2, SLC25A39, SLC29A3, RTEL1, UBE2V1, DGKZ, DUSP11, ETHE1
Column: zoad045_suppl_supplementary_table_s9.xlsx-rMATs-GeneID

Paper: PMC11502156 (part 3 of 4)
